Paper: PMC4791596
Gene lists read by software from the paper's tables and supplementary files (Rummagene). Names were converted to human gene symbols, whatever the organism studied; row order is not kept.

Column: srep23167-s9.xls-TableS9_mutations-Gene
Caption: Supplementary Dataset 8
Genes (19): AKT1, BDNF, BMP2, CTNNB1, CXCL12, EGFR, FGF2, GAP43, HGF, IGF1, IL6, MET, RTN4, RTN4R, SOCS3, STAT3, TGFB1, TP53, VEGFA

Column: srep23167-s7.xls-ToppGeneData_1-GeneSymbol
Caption: Supplementary Dataset 6
Genes (907): A1CF, ABCC2, ABCC3, ABCG2, ACE, ACKR3, ADAM10, ADAM15, ADAM17, ADCYAP1, ADH1C, ADIPOQ, ADM, ADRB2, AFP, AGER, AGT, AHSG, AIFM1, AKAP12, AKIRIN1, AKR1B1, AKT2, ALDH3A1, ALDOC, AMH, AMTN, ANGPT1, ANGPT2, ANKH, ANP32A, ANXA1, ANXA3, APAF1, APC, APLN, APOA1, APOA2, APOA4, APOA5, APOBEC2, APOD, APOE, APOH, AQP1, AQP5, AR, AREG, ARG1, ARTN, ASCL1, ASPRV1, ATF3, ATG5, ATIC, ATOH1, ATR, AURKA, AVPR1A, AXIN1, AXL, B4GALT1, B4GALT5, BAAT, BAK1, BAMBI, BAX, BBC3, BCAN, BCL2, BCL2L11, BCL9, BID, BIN3, BIRC5, BMI1, BMP4, BMP7, BRAF, C3, C5, C5AR1, C6, CAD, CADM1, CALB2, CALCA, CALCB, CALCR, CALU, CAMP, CAPN3, CAPN6, CARTPT, CASP2, CASP3, CASP6, CASP8, CAST, CAV1, CBFA2T2, CBFA2T3, CBR1, CCKAR, CCL13, CCL2, CCN1, CCN2, CCNA2, CCNB1, CCND1, CCND2, CCNE1, CCR2, CCR7, CD34, CD44, CD9, CDH1, CDH15, CDH2, CDH4, CDK1, CDK2, CDK4, CDK9, CDKN1A, CDKN1B, CDKN2A, CEBPA, CEBPB, CEBPD, CEND1, CFLAR, CFTR, CHL1, CHST3, CIT, CLP1, CLU, CNR1, CNTF, CNTN1, COL10A1, COL18A1, COL2A1, COL5A3, COL6A1, COMMD3-BMI1, CPB2, CPQ, CRABP2, CREB1, CREBBP, CRH, CRHR2, CRIPTO, CRP, CRYBB1, CRYBB2, CSF1, CSF3, CSHL1, CSPG4, CSPG5, CSRP1, CTNNA1, CTTN, CXADR, CXCL10, CXCL16, CXCL2, CXCL3, CXCL6, CXCL8, CXCR1, CXCR2, CXCR3, CXCR4, CYBB, CYGB, CYP26A1, CYP27A1, CYP27B1, CYP3A4, CYP7A1, DAG1, DAP, DCN, DDB1, DDIT3, DDR1, DHFR, DICER1, DIO2, DIXDC1, DLK1, DLL1, DMBT1, DMD, DOCK3, DPP4, DPYSL2, DTNA, DUSP1, DUX1, DYSF, E2F1, E2F2, E2F3, E2F5, E2F6, E2F7, EFEMP1, EFNB3, EGF, EGLN1, EGR1, EIF4A1, EIF5A, ELAVL4, ELF4, ENO3, EP300, EPHA4, EPHB3, EPO, EPOR, ERBB2, ERBB3, ERBB4, EREG, ERN1, ESR2, ETS1, EXTL2, EYS, EZH2, F13A1, F7, FABP1, FABP5, FADD, FAM168B, FAM53B, FAS, FBXO32, FCGBP, FCGR3A, FCGR3B, FERMT1, FERMT2, FGA, FGF1, FGF10, FGF18, FGF19, FGF20, FGF7, FGF9, FGFR1, FGFR2, FGFR4, FGL1, FHL2, FHL3, FLII, FLOT2, FLRT3, FLT1, FLT3, FLT3LG, FMOD, FN1, FOXC2, FOXJ3, FOXK1, FOXM1, FOXN1, FOXO3, FPGS, FRG1, FST, FYN, FZD7, GAB1, GADD45B, GAL, GAS6, GAST, GATA1, GATA3, GATA4, GATA6, GATM, GBA2, GCG, GDNF, GFAP, GFER, GFPT1, GFRA3, GHR, GHRL, GIP, GIPC1, GIPR, GJA1, GJA4, GJA5, GJB1, GJC1, GJC3, GJD4, GLI1, GLP1R, GLUL, GNAS, GNE, GNL3, GNMT, GORAB, GPBAR1, GPC1, GPC3, GPNMB, GPR119, GPSM1, GPX1, GRIA3, GSK3B, GSN, GSTP1, HBEGF, HBP1, HDAC1, HDAC2, HDAC4, HDAC5, HDAC6, HDAC8, HEG1, HES1, HES2, HES5, HEXIM1, HFE, HIF1A, HMBS, HMGB1, HMGB2, HMOX1, HNF1B, HNF4A, HNRNPK, HOXA13, HOXB13, HOXB3, HOXB4, HOXC13, HP, HR, HRH1, HRH2, HSD11B1, HSD3B7, HSPA1L, HSPA8, HSPB1, HSPD1, HTR1A, HTR2B, HTR2C, HYAL1, ICAM1, ID1, ID2, IFI16, IFNG, IFNGR1, IFRD1, IFT43, IGF1R, IGF2, IGF2R, IGFBP1, IGFBP5, IGSF10, IHH, IKBKG, IL10, IL17A, IL17RD, IL1B, IL1RN, IL2, IL22, IL4, IL6ST, IL7, ILK, INA, INHBA, INHBC, INPP5D, INSM1, IQGAP3, IRS2, ISL1, ITGA4, ITGA6, ITGA7, ITGAV, ITGB1, ITGB3, ITGB4, ITIH4, ITM2A, JAG1, JAG2, JAK2, JAM3, JPT1, JUN, JUND, KAT2B, KAZALD1, KCNA5, KCNB1, KCNK3, KDM6B, KDR, KIF3C, KIT, KLF4, KLF9, KLK6, KLKB1, KRT18, L1CAM, LAMA1, LAMA3, LAMA5, LAMB2, LARGE1, LCN2, LCP1, LDLR, LECT2, LEF1, LEP, LGALS1, LGALS3, LGR5, LIF, LIFR, LILRB3, LIN28A, LPA, LPIN1, LPL, LRP1, LRP2, LTA, LTB, LTBP4, LTBR, LUM, LXN, LYN, MAG, MAP1B, MAP2K1, MAP2K2, MAP2K4, MAP3K12, MAPK1, MAPK10, MAPK11, MAPK12, MAPK13, MAPK14, MAPK3, MAPK7, MAPK8, MAT1A, MAT2A, MATN2, MBNL3, MBP, MCAM, MCL1, MDK, MDM2, MED1, MEF2A, MEF2C, MEF2D, MEPE, MESP1, MICAL1, MICAL2, MICAL3, MKI67, MMP10, MMP13, MMP14, MMP2, MMP3, MMP9, MOG, MPZ, MSC, MSI1, MSTN, MSX1, MT1A, MT3, MTOR, MTPN, MTREX, MTSS1, MUSTN1, MYC, MYCBP2, MYF5, MYF6, MYMK, MYO5A, MYOD1, MYOG, MYT1, NACA, NAMPT, NANOG, NCAM1, NCAN, NDE1, NDEL1, NDN, NDRG1, NDRG2, NDST1, NEFH, NEFL, NELL1, NES, NEU3, NEUROD1, NEUROD6, NEUROG1, NEUROG3, NFATC1, NFATC3, NFE2L2, NFIC, NFIL3, NFKB1, NFKBIA, NGF, NGFR, NINJ1, NINJ2, NKX2-2, NMUR1, NNMT, NOS1, NOS2, NOS3, NOTCH1, NOTCH2, NOTCH3, NPPA, NR0B2, NR1H2, NR1H4, NR1I2, NR4A3, NREP, NRF1, NRG1, NRP1, NRP2, NRSN1, NRTN, NTF3, NTF4, NTN1, NTRK2, NUMB, OCM, ODAM, OMG, ONECUT1, OPN4, OR10J5, ORM1, OSM, OSMR, P2RX2, P2RX5, P2RY1, P2RY2, PABPN1, PALLD, PAMR1, PAPPA, PARP1, PAX2, PAX3, PAX6, PAX7, PCDH15, PCNA, PCSK1, PCYT1A, PDGFA, PDGFB, PDGFRA, PDGFRB, PDLIM1, PDPK1, PDX1, PEG10, PELI1, PFKFB1, PGF, PGK1, PHB1, PIK3CG, PIK3R1, PIM1, PKM, PLAT, PLAU, PLAUR, PLCD1, PLCD4, PLCG1, PLEKHB1, PLG, PLIN2, PMP22, POMGNT1, POSTN, PPARA, PPARG, PPARGC1A, PPAT, PPM1D, PRDX1, PRDX2, PRKCQ, PRKD1, PRMT1, PRMT5, PRNP, PROK2, PROM1, PRPH, PRPS1, PRPS2, PRRX1, PSAP, PTEN, PTGDR2, PTGDS, PTGS2, PTK2, PTN, PTPN1, PTPN11, PTPN12, PTPN3, PTPRS, PTPRU, PTPRZ1, PXDN, PXN, PYY, RAB1A, RAB30, RAC1, RAC3, RAF1, RAPGEF3, RARB, RASD1, RAX, RB1, RBBP7, RECK, REG1A, REG1B, REG3A, REG3G, RELA, RELN, RET, RGMA, RGN, RHO, RHOA, RIDA, RIPK2, RIT1, RNF13, RNH1, ROBO2, ROCK1, ROCK2, RPE65, RPS6KB1, RRAS, RRM1, RRP8, RSPO1, RTN3, RTN4RL1, RTN4RL2, RUNX1, RUNX2, RUNX3, RXRA, S100A1, S100A8, S100A9, S100B, S1PR2, SALL4, SATB2, SCFD1, SCGB1A1, SCN1A, SCN9A, SDC1, SEMA3A, SEMA4D, SEMA7A, SERPINA10, SERPINE1, SET, SFTPA1, SFTPD, SGCA, SGK1, SGK2, SH2B3, SHC1, SHH, SIRPA, SIRT1, SKI, SKIL, SKP2, SLC11A1, SLC12A2, SLC2A4, SLC6A4, SLCO1A2, SLIT1, SLIT2, SLIT3, SLK, SMAD1, SMAD2, SMAD3, SMAD4, SMARCC1, SMN1, SMN2, SMO, SNAI1, SNTA1, SOCS1, SOD2, SOX11, SOX15, SOX17, SOX2, SOX9, SP7, SPARC, SPAST, SPDYA, SPINK1, SPP1, SPRR1A, SPTAN1, SPTBN1, SRC, SREBF1, SRF, ST8SIA4, STAR, STAT1, STAT4, STAT6, STK11, STK25, STK3, STMN1, STMN2, STX12, SULF2, SYNC, SYP, TAC1, TCEAL7, TCF21, TCF4, TCF7L2, TEAD2, TEC, TEK, TERT, TF, TGFA, TGFBI, TGFBR1, TGFBR2, TGFBR3, TGIF1, THBS1, THBS2, THY1, TICAM2, TIMP3, TLR2, TLR3, TLR4, TM4SF4, TMPO, TNC, TNF, TNFAIP3, TNFRSF12A, TNFRSF19, TNFRSF1A, TNFSF10, TNFSF11, TNFSF12, TNIP2, TOP1, TOP2A, TOP3A, TP63, TP73, TPM4, TRA, TRAF6, TRIM32, TRIM71, TRPC1, TRPC4, TSC1, TSC2, TSN, TSPO, TTK, TTR, TUBA1C, TXNIP, TYMS, UBE2B, UCN2, UCP2, UGT1A1, UGT1A3, UGT1A5, UHRF1, ULK1, UPF2, UTRN, VAMP2, VAMP3, VANGL2, VASP, VAV2, VAV3, VCAN, VDR, VEGFD, VHL, VIM, VPS35, VTN, VWF, WEE1, WNT1, WNT10B, WNT2, WNT3A, WNT4, WNT5A, WNT5B, WNT7A, WNT7B, WNT8B, XBP1, XIRP1, YAP1, YBX3, YY1, ZBP1, ZDHHC23, ZNF37A

Column: srep23167-s2.xls-regene_hsa-GeneSymbol
Caption: Supplementary Dataset 1
Genes (927): A1CF, ABCC2, ABCC3, ABCG2, ACE, ACKR3, ADAM10, ADAM15, ADAM17, ADCYAP1, ADH1C, ADIPOQ, ADM, ADRB2, AFP, AGER, AGT, AHSG, AIFM1, AKAP12, AKIRIN1, AKR1B1, AKT1, AKT2, ALDH3A1, ALDOC, AMH, AMTN, ANGPT1, ANGPT2, ANKH, ANP32A, ANXA1, ANXA3, APAF1, APC, APLN, APOA1, APOA2, APOA4, APOA5, APOBEC2, APOD, APOE, APOH, AQP1, AQP5, AR, AREG, ARG1, ARTN, ASCL1, ASPRV1, ATF3, ATG5, ATIC, ATOH1, ATR, AURKA, AVPR1A, AXIN1, AXL, B4GALT1, B4GALT5, BAAT, BAK1, BAMBI, BAX, BBC3, BCAN, BCL2, BCL2L11, BCL9, BDNF, BID, BIN3, BIRC5, BMI1, BMP2, BMP4, BMP7, BRAF, C3, C5, C5AR1, C6, CAD, CADM1, CALB2, CALCA, CALCB, CALCR, CALU, CAMP, CAPN3, CAPN6, CARTPT, CASP2, CASP3, CASP6, CASP8, CAST, CAV1, CBFA2T2, CBFA2T3, CBR1, CCKAR, CCL13, CCL2, CCN1, CCN2, CCNA2, CCNB1, CCND1, CCND2, CCNE1, CCR2, CCR7, CD34, CD44, CD9, CDH1, CDH15, CDH2, CDH4, CDK1, CDK2, CDK4, CDK9, CDKN1A, CDKN1B, CDKN2A, CEBPA, CEBPB, CEBPD, CEND1, CFLAR, CFTR, CHL1, CHST3, CIT, CLP1, CLU, CNR1, CNTF, CNTN1, COL10A1, COL18A1, COL2A1, COL5A3, COL6A1, COMMD3-BMI1, CPB2, CPQ, CRABP2, CREB1, CREBBP, CRH, CRHR2, CRIPTO, CRP, CRYBB1, CRYBB2, CSF1, CSF3, CSHL1, CSPG4, CSPG5, CSRP1, CTNNA1, CTNNB1, CTTN, CXADR, CXCL10, CXCL12, CXCL16, CXCL2, CXCL3, CXCL6, CXCL8, CXCR1, CXCR2, CXCR3, CXCR4, CYBB, CYGB, CYP26A1, CYP27A1, CYP27B1, CYP3A4, CYP7A1, DAG1, DAP, DCN, DDB1, DDIT3, DDR1, DHFR, DICER1, DIO2, DIXDC1, DLK1, DLL1, DMBT1, DMD, DOCK3, DPP4, DPYSL2, DTNA, DUSP1, DUX1, DYSF, E2F1, E2F2, E2F3, E2F5, E2F6, E2F7, EFEMP1, EFNB3, EGF, EGFR, EGLN1, EGR1, EIF4A1, EIF5A, ELAVL4, ELF4, ENO3, EP300, EPHA4, EPHB3, EPO, EPOR, ERBB2, ERBB3, ERBB4, EREG, ERN1, ESR2, ETS1, EXTL2, EYS, EZH2, F13A1, F7, FABP1, FABP5, FADD, FAM168B, FAM53B, FAS, FBXO32, FCGBP, FCGR3A, FCGR3B, FERMT1, FERMT2, FGA, FGF1, FGF10, FGF18, FGF19, FGF2, FGF20, FGF7, FGF9, FGFR1, FGFR2, FGFR4, FGL1, FHL2, FHL3, FLII, FLOT2, FLRT3, FLT1, FLT3, FLT3LG, FMOD, FN1, FOXC2, FOXJ3, FOXK1, FOXM1, FOXN1, FOXO3, FPGS, FRG1, FST, FYN, FZD7, GAB1, GADD45B, GAL, GAP43, GAS6, GAST, GATA1, GATA3, GATA4, GATA6, GATM, GBA2, GCG, GDNF, GFAP, GFER, GFPT1, GFRA3, GHR, GHRL, GIP, GIPC1, GIPR, GJA1, GJA4, GJA5, GJB1, GJC1, GJC3, GJD4, GLI1, GLP1R, GLUL, GNAS, GNE, GNL3, GNMT, GORAB, GPBAR1, GPC1, GPC3, GPNMB, GPR119, GPSM1, GPX1, GRIA3, GSK3B, GSN, GSTP1, HBEGF, HBP1, HDAC1, HDAC2, HDAC4, HDAC5, HDAC6, HDAC8, HEG1, HES1, HES2, HES5, HEXIM1, HFE, HGF, HIF1A, HMBS, HMGB1, HMGB2, HMOX1, HNF1B, HNF4A, HNRNPK, HOXA13, HOXB13, HOXB3, HOXB4, HOXC13, HP, HR, HRH1, HRH2, HSD11B1, HSD3B7, HSPA1L, HSPA8, HSPB1, HSPD1, HTR1A, HTR2B, HTR2C, HYAL1, ICAM1, ID1, ID2, IFI16, IFNG, IFNGR1, IFRD1, IFT43, IGF1, IGF1R, IGF2, IGF2R, IGFBP1, IGFBP5, IGSF10, IHH, IKBKG, IL10, IL17A, IL17RD, IL1B, IL1RN, IL2, IL22, IL4, IL6, IL6ST, IL7, ILK, INA, INHBA, INHBC, INPP5D, INSM1, IQGAP3, IRS2, ISL1, ITGA4, ITGA6, ITGA7, ITGAV, ITGB1, ITGB3, ITGB4, ITIH4, ITM2A, JAG1, JAG2, JAK2, JAM3, JPT1, JUN, JUND, KAT2B, KAZALD1, KCNA5, KCNB1, KCNK3, KDM6B, KDR, KIF3C, KIT, KLF4, KLF9, KLK6, KLKB1, KRT18, L1CAM, LAMA1, LAMA3, LAMA5, LAMB2, LARGE1, LCN2, LCP1, LDLR, LECT2, LEF1, LEP, LGALS1, LGALS3, LGR5, LIF, LIFR, LILRB3, LIN28A, LPA, LPIN1, LPL, LRP1, LRP2, LTA, LTB, LTBP4, LTBR, LUM, LXN, LYN, MAG, MAP1B, MAP2K1, MAP2K2, MAP2K4, MAP3K12, MAPK1, MAPK10, MAPK11, MAPK12, MAPK13, MAPK14, MAPK3, MAPK7, MAPK8, MAT1A, MAT2A, MATN2, MBNL3, MBP, MCAM, MCL1, MDK, MDM2, MED1, MEF2A, MEF2C, MEF2D, MEPE, MESP1, MET, MICAL1, MICAL2, MICAL3, MKI67, MMP10, MMP13, MMP14, MMP2, MMP3, MMP9, MOG, MPZ, MSC, MSI1, MSTN, MSX1, MT1A, MT3, MTOR, MTPN, MTREX, MTSS1, MUSTN1, MYC, MYCBP2, MYF5, MYF6, MYMK, MYO5A, MYOD1, MYOG, MYT1, NACA, NAMPT, NANOG, NCAM1, NCAN, NDE1, NDEL1, NDN, NDRG1, NDRG2, NDST1, NEFH, NEFL, NELL1, NES, NEU3, NEUROD1, NEUROD6, NEUROG1, NEUROG3, NFATC1, NFATC3, NFE2L2, NFIC, NFIL3, NFKB1, NFKBIA, NGF, NGFR, NINJ1, NINJ2, NKX2-2, NMUR1, NNMT, NOS1, NOS2, NOS3, NOTCH1, NOTCH2, NOTCH3, NPPA, NR0B2, NR1H2, NR1H4, NR1I2, NR4A3, NREP, NRF1, NRG1, NRP1, NRP2, NRSN1, NRTN, NTF3, NTF4, NTN1, NTRK2, NUMB, OCM, ODAM, OMG, ONECUT1, OPN4, OR10J5, ORM1, OSM, OSMR, P2RX2, P2RX5, P2RY1, P2RY2, PABPN1, PALLD, PAMR1, PAPPA, PARP1, PAX2, PAX3, PAX6, PAX7, PCDH15, PCNA, PCSK1, PCYT1A, PDGFA, PDGFB, PDGFRA, PDGFRB, PDLIM1, PDPK1, PDX1, PEG10, PELI1, PFKFB1, PGF, PGK1, PHB1, PIK3CG, PIK3R1, PIM1, PKM, PLAT, PLAU, PLAUR, PLCD1, PLCD4, PLCG1, PLEKHB1, PLG, PLIN2, PMP22, POMGNT1, POSTN, PPARA, PPARG, PPARGC1A, PPAT, PPM1D, PRDX1, PRDX2, PRKCQ, PRKD1, PRMT1, PRMT5, PRNP, PROK2, PROM1, PRPH, PRPS1, PRPS2, PRRX1, PSAP, PTEN, PTGDR2, PTGDS, PTGS2, PTK2, PTN, PTPN1, PTPN11, PTPN12, PTPN3, PTPRS, PTPRU, PTPRZ1, PXDN, PXN, PYY, RAB1A, RAB30, RAC1, RAC3, RAF1, RAPGEF3, RARB, RASD1, RAX, RB1, RBBP7, RECK, REG1A, REG1B, REG3A, REG3G, RELA, RELN, RET, RGMA, RGN, RHO, RHOA, RIDA, RIPK2, RIT1, RNF13, RNH1, ROBO2, ROCK1, ROCK2, RPE65, RPS6KB1, RRAS, RRM1, RRP8, RSPO1, RTN3, RTN4, RTN4R, RTN4RL1, RTN4RL2, RUNX1, RUNX2, RUNX3, RXRA, S100A1, S100A8, S100A9, S100B, S1PR2, SALL4, SATB2, SCFD1, SCGB1A1, SCN1A, SCN9A, SDC1, SEMA3A, SEMA4D, SEMA7A, SERPINA10, SERPINE1, SET, SFTPA1, SFTPD, SGCA, SGK1, SGK2, SH2B3, SHC1, SHH, SIRPA, SIRT1, SKI, SKIL, SKP2, SLC11A1, SLC12A2, SLC2A4, SLC6A4, SLCO1A2, SLIT1, SLIT2, SLIT3, SLK, SMAD1, SMAD2, SMAD3, SMAD4, SMARCC1, SMN1, SMN2, SMO, SNAI1, SNTA1, SOCS1, SOCS3, SOD2, SOX11, SOX15, SOX17, SOX2, SOX9, SP7, SPARC, SPAST, SPDYA, SPINK1, SPP1, SPRR1A, SPTAN1, SPTBN1, SRC, SREBF1, SRF, ST8SIA4, STAR, STAT1, STAT3, STAT4, STAT6, STK11, STK25, STK3, STMN1, STMN2, STX12, SULF2, SYNC, SYP, TAC1, TCEAL7, TCF21, TCF4, TCF7L2, TEAD2, TEC, TEK, TERT, TF, TGFA, TGFB1, TGFBI, TGFBR1, TGFBR2, TGFBR3, TGIF1, THBS1, THBS2, THY1, TICAM2, TIGAR, TIMP3, TLR2, TLR3, TLR4, TM4SF4, TMPO, TNC, TNF, TNFAIP3, TNFRSF12A, TNFRSF19, TNFRSF1A, TNFSF10, TNFSF11, TNFSF12, TNIP2, TOP1, TOP2A, TOP3A, TP53, TP63, TP73, TPM4, TRA, TRAF6, TRIM32, TRIM71, TRPC1, TRPC4, TSC1, TSC2, TSN, TSPO, TTK, TTR, TUBA1C, TXNIP, TYMS, UBE2B, UCN2, UCP2, UGT1A1, UGT1A3, UGT1A5, UHRF1, ULK1, UPF2, UTRN, VAMP2, VAMP3, VANGL2, VASP, VAV2, VAV3, VCAN, VDR, VEGFA, VEGFD, VHL, VIM, VPS35, VTN, VWF, WEE1, WNT1, WNT10B, WNT2, WNT3A, WNT4, WNT5A, WNT5B, WNT7A, WNT7B, WNT8B, XBP1, XIRP1, YAP1, YBX3, YY1, ZBP1, ZDHHC23, ZNF37A
